Paper: PMC8093531
Gene lists read by software from the paper's tables and supplementary files (Rummagene). Names were converted to human gene symbols, whatever the organism studied; row order is not kept.

Column: mmc1.docx-1-Gene
Caption: a nCounter custom cardiac codeset (Rat) allowing for multiplexed assessment of 380 genes (see **Supplemental Table 1**)  Supplemental Figures 1–4 and Supplemental Tables 1–5
Genes (25): COL18A1, COL1A1, COL1A2, COL4A1, COL4A2, COL5A1, COL5A2, COL6A1, COL6A2, COL6A3, DPT, EMILIN1, FBLN5, FBN1, FBN2, FN1, GAPDH, HSPG2, LAMA2, LAMB2, LAMC1, LUM, MUTYH, POSTN, TNXB

Column: mmc1.docx-2-Gene
Caption: a nCounter custom cardiac codeset (Rat) allowing for multiplexed assessment of 380 genes (see **Supplemental Table 1**)  Supplemental Figures 1–4 and Supplemental Tables 1–5
Genes (16): COL1A1, COL1A2, COL3A1, COL4A1, COL4A2, COL5A1, COL5A2, COL6A3, FBN1, FBN2, FN1, HSPG2, LAMA5, LAMB2, LAMC1, TNXB
